Gene lists read by software from the paper's tables and supplementary files (Rummagene). Names were converted to human gene symbols, whatever the organism studied; row order is not kept.

Genes (7): ATM, BARD1, BRCA1, BRCA2, CHEK2, PALB2, RAD51D
Column: 40246_2024_Article_623.nxml-Table_2-Genes; 40246_2024_Article_623.nxml-Table_3-Gene

Paper: PMC11184794
